Paper: PMC3703291
Gene lists read by software from the paper's tables and supplementary files (Rummagene). Names were converted to human gene symbols, whatever the organism studied; row order is not kept.

Column: 1750-1172-8-85.nxml--Gene
Caption: simplex or recessive multiplex probands with allele frequencies of 0.0025 or lower (Additional file **3**)  Bi-allelic mutations identified in recessive deaf probandsMYO15AUSH2APCDH15GPR98TMC1CDH23OTOFMYO7AESRRBMARVELD2TECTAWHRNMYO6PTPRQPOU3F4
Genes (15): OTOF CDH23 MARVELD2 TECTA MYO7A ADGRV1 MYO15A USH2A WHRN PTPRQ POU3F4 TMC1 ESRRB PCDH15 MYO6

Column: 1750-1172-8-85-S3.doc-0-Gene
Caption: simplex or recessive multiplex probands with allele frequencies of 0.0025 or lower (Additional file **3**)  Additional file 3: Table S3Variants identified in simplex or recessive multiplex probands  Click here for file
Genes (52): SLC26A4 MYO6 MYH9 TECTA KCNQ1 TJP2 KCNE1 COL11A1 EYA4 SIX5 LRTOMT TRIOBP COL11A2 USH1C OTOA ESRRB DSPP GRHL2 KCNQ4 MYO15A ESPN PCDH15 MYO7A MARVELD2 LOXHD1 CCDC50 MYO3A GRXCR1 MYH14 PTPRQ GJB3 EDN3 MYO1A GSDME SIX1 DIAPH1 COCH TCOF1 USH1G ACTG1 ADGRV1 PAX3 TPRN SH2D4A OTOF CLDN14 POU3F4 GJB6 CDH23 COL4A5 WFS1 TMC1

Column: 1750-1172-8-85-S1.doc-0-Gene
Caption: exons, splicing sites and immediate flanking intron sequences of 79 deafness genes (Additional file **1**)  Additional file 1: Table S1Summary of the 79 targeted deafness genes  Click here for file
Genes (74): RDX TMPRSS3 MYO1A SLC26A5 ADGRV1 OTOF COCH DIAPH1 MYH14 KCNQ4 TIMM8A LHFPL5 POU3F4 CLRN1 EDN3 SOX10 SIX1 GJB3 PTPRQ COL11A1 COL11A2 GPSM2 ESRRB CDH23 ACTG1 TMC1 EDNRB LOXHD1 LRTOMT USH2A PCDH15 STRC GJB2 EYA4 SIX5 PRPS1 KCNE1 GSDME CLDN14 WHRN MYO3A SLC17A8 KCNQ1 MYO15A COL4A5 TK2 GRXCR1 SLC26A4 ESPN MYH9 TCOF1 MARVELD2 TRIOBP TPRN EYA1 MITF HGF OTOA POU4F3 GJB6 GRHL2 USH1C PAX3 MYO6 PJVK SNAI2 WFS1 TMIE CCDC50 DSPP TJP2 USH1G MYO7A TECTA

Column: 1750-1172-8-85.pdf-5-CDH23
Genes (9): MARVELD2 PTPRQ POU3F4 ESRRB OTOF WHRN MYO6 MYO7A TECTA
